Paper: PMC8583018
Source: Rummagene, which extracts columns of genes from supplementary tables. Genes are given as human symbols even where the study used another organism, and not in the table's order.

Column: ijerph-18-11038.nxml--Gene_Markers
Caption: and M2 macrophages, neutrophils, NK cells and DCs were determined in LUAD and LUSC (**Table 2**)  Correlation analysis between LPAR6 and relate markers of immune cellsPuritypCD8A0.366CD3D0.434CD2CCR70.351TCF7SELLCX3CR10.247FCGR3APDCD1−0.0740.444GZMAIFNGCD690.295MYADMCD19CD79ACD86CD115 (CSF1R)CCL2CD68IL10INOS (NOS2)03460.009CD1630.4380.501CD66b (CEACAM8)0.405KIR2DL10.209KIR2DL4KIR3DL1KIR3DL2KIR3DL3KIR2DS4HLA-DPB10.315HLA-DRAHLA-DPA1BDCA-1 (CD1C)BDCA-4 (NRP1)CD11c (ITGAX)TBX21(T-bet)STAT4STAT1IFNG (IFN-g)TNF-a (TNF)GATA3STAT6STAT5AIL13BCL6IL21STAT3IL17AFOXP3CCR8STAT5BTGFB1 (TGFb)PDCD1 (PD-1)LAG3HAVCR2(TIM-3)GZMB
Genes (46): BCL6, CCL2, CCR7, CCR8, CD163, CD19, CD2, CD3D, CD68, CD69, CD79A, CD86, CD8A, CX3CR1, FCGR3A, FOXP3, GATA3, GZMA, GZMB, HAVCR2, HLA-DPA1, HLA-DPB1, HLA-DRA, IFNG, IL10, IL13, IL17A, IL21, KIR2DL1, KIR2DL4, KIR2DS4, KIR3DL1, KIR3DL2, KIR3DL3, LAG3, MYADM, PDCD1, SELL, STAT1, STAT3, STAT4, STAT5A, STAT5B, STAT6, TBX21, TCF7
